Paper: PMC8426352
Gene lists read by software from the paper's tables and supplementary files (Rummagene). Names were converted to human gene symbols, whatever the organism studied; row order is not kept.

Column: Table2.XLSX-Sheet1-Unnamed_1
Caption: Click here for additional data file
Genes (6): CACNA2D2, CACNB2, CACNA2D1, SCN1B, CACNA1C, CACNA1D

Column: Table2.XLSX-Sheet1-Unnamed_3
Caption: Click here for additional data file
Genes (6): SCN2B, SCN5A, KCNA5, KCNAB1, SCN3B, SCN4B

Column: Table2.XLSX-Sheet1-Unnamed_5
Caption: Click here for additional data file
Genes (6): KCNE2, KCNQ1, KCNE4, KCND3, KCNE3, KCNH2

Column: Table2.XLSX-Sheet1-Unnamed_7
Caption: Click here for additional data file
Genes (6): KCNJ2, KCNE1, KCNJ12, KCNE5, KCNJ8, KCNJ11

Column: Table2.XLSX-Sheet1-Unnamed_9
Caption: Click here for additional data file
Genes (6): KCNJ4, KCNJ5, HCN4, KCNJ3, FHL2, CALR

Column: Table2.XLSX-Sheet1-Unnamed_11
Caption: Click here for additional data file
Genes (6): PITX2, ATP2A2, FKBP1A, ASPH, FKBP1B, CAV3

Column: Table2.XLSX-Sheet1-Unnamed_13
Caption: Click here for additional data file
Genes (5): PLN, CASQ2, GPD1L, TTR, HSPA1A

Column: Table2.XLSX-Sheet1-Unnamed_15
Caption: Click here for additional data file
Genes (5): APLP2, AKAP6, CRYAB, FHL1, SNTA1

Column: Table2.XLSX-Sheet1-Unnamed_17
Caption: Click here for additional data file
Genes (5): ANK1, BIN1, AKAP7, ANK2, AKAP9

Column: Table2.XLSX-Sheet1-Unnamed_21
Caption: Click here for additional data file
Genes (5): RYR2, SLC8A1, SLC30A1, FXYD1, APBA3

Column: Table1.XLSX-Sheet1-Unnamed_1
Caption: Click here for additional data file
Genes (17): AMY2A, ACP3, MAN1A2, LCT, NOS1, MAN1A1, GABRA1, MAN1C1, AMY1A, AMY1C, PTGS2, NEU1, GRIA2, PYGM, IL10, AMY1B, PTGS1

Column: Table1.XLSX-Sheet1-Unnamed_3
Caption: Click here for additional data file
Genes (18): ADH1C, CA2, HSP90AA1, SLC6A4, RXRA, CHRM1, HSP90AB1, GLB1, BCHE, MAN2A1, F2, PRKACA, ESR1, COL1A1, CTSD, ADRB2, DRD1, PIK3CG

Column: Table1.XLSX-Sheet1-Unnamed_5
Caption: Click here for additional data file
Genes (18): ALDH5A1, SRC, P3H1, OAT, ME2, MAT1A, MAT2A, P4HA2, PCYT1A, P3H3, TXNRD1, TPI1, PRSS3, ME3, OTC, AGXT, PKM, SDHA

Column: Table1.XLSX-Sheet1-Unnamed_7
Caption: Click here for additional data file
Genes (18): ADH1A, GLRA1, PTPN1, ADH1B, MDH2, GOT2, ABAT, AKR1B1, SLC25A10, TAT, CASP3, NR3C1, GOT1, GLUD1, CDC25B, ACAT2, ADSS1, GFOD1

Column: Table1.XLSX-Sheet1-Unnamed_9
Caption: Click here for additional data file
Genes (18): PON1, SOD1, AOC3, GSTP1, PLG, HEY1, NFKB1, LRP1, RELA, IL4, MMP2, PTGIS, TERF1, LYZ, GLIPR2, IFNB1, TPO, NCF1

Column: Table1.XLSX-Sheet1-Unnamed_11
Caption: Click here for additional data file
Genes (17): GUSB, FTMT, CTRB1, SCN5A, CHRNA7, PFKM, CAT, CHRM5, SLC6A3, SLC6A2, CHRM3, MAOB, EDN1, APOA1, AKR1C1, ALOX5, FASN

Column: Table1.XLSX-Sheet1-Unnamed_13
Caption: Click here for additional data file
Genes (17): ADRA1B, TNF, CHRM2, ADRA2A, NCOA1, NCOA2, OPRM1, ADRA2C, PDE3A, GABRA6, PGR, OPRD1, ADRB1, ADRA1A, AR, STAT3, GABRA2

Column: Table1.XLSX-Sheet1-Unnamed_15
Caption: Click here for additional data file
Genes (17): BCL2L1, ECE1, MYC, NR1I2, NPM1, ADRA1D, ITGB3, BIRC5, CHRM4, TOP2B, NFKBIA, CCND1, MMP9, EDNRA, JUN, PARP4, FOS

Column: Table1.XLSX-Sheet1-Unnamed_17
Caption: Click here for additional data file
Genes (17): CYP1A2, NOS2, PPARG, ACHE, CALCR, MAPK14, AHSA1, TP53, CHEK1, DPP4, CDKN1A, BCL2, CYP1A1, KDR, CYP3A4, GSK3B, PIM1

Column: Table1.XLSX-Sheet1-Unnamed_19
Caption: Click here for additional data file
Genes (17): CALM1, LTA4H, HTR2A, CCNA2, CDK2, CALM3, BACE1, NOS3, ISYNA1, F10, PKIA, NQO2, ADRA2B, BACE2, F7, GABRA3, CALM2

Column: Table1.XLSX-Sheet1-Unnamed_21
Caption: Click here for additional data file
Genes (16): KCNH2, PTEN, TRPV1, IFNG, SLC2A4, MAP2K4, BAX, IL1B, SELE, ADCYAP1, SLC22A5, EGFR, PSMG1, CASP1, ESR2, RHO

Column: fphar-12-704622.nxml--Key_target
Caption: Analysis of the common targets of WK and arrhythmia revealed 33 key targets (**Table 3**)  Anti-arrhythmic targets of WK (gene name)PLGPRKACAPTENRELASCN5ASLC6A3
Genes (6): AHSA1, ADRA2A, ADRB1, AR, ADRA1D, BAX

Column: fphar-12-704622.nxml--Key_target_1
Caption: Analysis of the common targets of WK and arrhythmia revealed 33 key targets (**Table 3**)  Anti-arrhythmic targets of WK (gene name)PLGPRKACAPTENRELASCN5ASLC6A3
Genes (6): FOS, ESR1, CDKN1A, BCL2L1, CASP3, EGFR

Column: fphar-12-704622.nxml--Key_target_2
Caption: Analysis of the common targets of WK and arrhythmia revealed 33 key targets (**Table 3**)  Anti-arrhythmic targets of WK (gene name)PLGPRKACAPTENRELASCN5ASLC6A3
Genes (6): MDH2, MYC, KCNH2, LYZ, HSP90AB1, JUN

Column: fphar-12-704622.nxml--Key_target_3
Caption: Analysis of the common targets of WK and arrhythmia revealed 33 key targets (**Table 3**)  Anti-arrhythmic targets of WK (gene name)PLGPRKACAPTENRELASCN5ASLC6A3
Genes (6): NR3C1, OPRD1, NFKB1, NOS1, NOS2, PFKM

Column: fphar-12-704622.nxml--Key_target_4
Caption: Analysis of the common targets of WK and arrhythmia revealed 33 key targets (**Table 3**)  Anti-arrhythmic targets of WK (gene name)PLGPRKACAPTENRELASCN5ASLC6A3
Genes (6): PLG, PTEN, RELA, SLC6A3, SCN5A, PRKACA
